Gene lists read by software from the paper's tables and supplementary files (Rummagene). Names were converted to human gene symbols, whatever the organism studied; row order is not kept.

Genes (865): SH3BGRL, CCT3, PHPT1, NEK11, FSCN1, SLC29A1, FAF1, NECTIN1, SHISA4, EIF2S2, MAN2C1, GNA13, CALR, TCP1, SLC43A2, CARM1, PSMB8, ETF1, PSMC3, PSMF1, HGS, MINPP1, HARS1, DEFA6, RUVBL1, ECHDC1, DNAJB1, XG, CRYZ, HBE1, ACTB, EBP, DAZAP1, CD59, TPP2, UBR4, PSMD7, NANS, PICALM, AP2A1, HINT1, KATNAL2, ANXA7, CIB1, VPS37A, PAFAH1B2, LGALS3, PSMD2, GSTP1, FN3KRP, PSMD3, DMTN, CTSE, DNAJA2, TNS1, SELENBP1, NAP1L1, TMX1, KCNN4, UBE2L3, EIF6, PIP4K2A, CYB5B, VAC14, PSMC2, PFKM, CUL3, TMEM97, PIP4K2B, ARHGAP1, AP2A2, FASN, CCT6A, DENR, APOB, MARK2, XPO4, UBE2O, HBD, DNAJB2, PSMD8, NAPRT, ACLY, GNAI2, OPTN, FTH1, GPS1, PSMB3, EIF2S3, TMCC2, PPP2R1B, ERICH3, PSMD14, TPI1, ANK1, ADRM1, COPS3, MPP1, MPO, CAPZB, FLOT2, RAB8B, PSMB6, RNF123, PNPLA6, GSR, RAB2A, PSMC5, PSMC1, SYPL1, PRDX6, PRNP, CHMP2A, EIF3J, TLCD4, KEL, MYADM, GCLM, TPM1, TPM3, PAFAH1B1, HSPA5, SLC30A1, CPT1A, GLO1, KPNB1, ALDH16A1, RFESD, SSR4, IDH1, HNRNPK, GPX4, ABCB6, DPCD, PDCD6IP, AGO2, F11R, VASP, ATP1B2, EPB42, S100A4, PTRHD1, ZDHHC20, GANAB, HSPA4, BCAP29, CDK2, CYBRD1, ENOSF1, AP2S1, DNAJB4, DTHD1, ESYT1, LCE3B, ATP6V1D, CDC37, CMBL, CISD2, RTN3, RP2, EIF5, PPME1, PRKAR1A, MPP7, ATP2B4, LGALS9, SORD, ELMOD2, NME1, PRDX2, TAGLN2, RALB, UBA3, VAMP3, RRAS2, SND1, HACD3, MAP2K3, HBG1, UROS, CAT, LDHA, SPTA1, PSMB4, PI4K2A, PDXP, RAB8A, RRM1, HBG2, PSMD9, SACM1L, ZC3HAV1L, ELOC, DARS1, HSPH1, DNASE1L1, ASAP1, CPNE1, PSMB2, CUL4A, FLOT1, RPN1, FAM234A, TP53I3, LIME1, IFIT5, CFL1, NIT1, ROCK2, RNH1, EPX, NGLY1, CENPE, PSMG2, PAICS, JAGN1, TMEM245, EPS15L1, ACHE, SFT2D2, ATP6V0A1, PRKCSH, CSE1L, ALDH1A1, TBC1D24, HEBP1, OXSR1, BOLA2, RAB14, EPS15, DHX9, SHMT1, YWHAZ, RPIA, COPS7A, CNIH4, IST1, CR1, ARHGDIB, PPP5C, RALA, VAPB, AP1B1, PA2G4, LPCAT3, WDR91, WDR1, CDC50A, YWHAQ, MFSD2B, TBCB, BMP2K, APEH, YKT6, ADH5, IGBP1, RILP, ARL6IP1, XPO1, APRT, CCT4, OTUD6B, BPGM, TSN, FERMT3, GYPA, SLC14A1, TCEA1, TMED2, ACTG1, PPIA, PDIA3, ATP6V1E1, HSP90B1, DBNL, PFKL, ERP44, CA2, TGM2, LANCL1, SEC22B, CLNS1A, ATP7A, EIF2S1, VTA1, CARHSP1, ACTR1A, AKR1A1, PRPS1, COPS4, DCTN3, OLA1, HRAS, MOGS, GAPVD1, MYL6, THOP1, UBXN1, FAM114A2, CAST, NUTF2, PGK1, CD2AP, HSD17B12, EIF4B, YWHAE, ELOB, DERA, HNRNPA3, ATP6V1H, MPDU1, FIS1, PGD, ABCC4, CD55, LXN, STX11, ATP6V1B2, RAP2B, GMFB, ATP5F1A, RHAG, CRLF3, CXADR, ESD, SNX15, C2CD2L, PRG2, UBE2M, BROX, G6PD, UBA1, PPP6R1, STK11, SH3BGRL2, CLTA, MAP2K2, TANGO2, CUL1, STXBP2, HNRNPA2B1, ALDOA, SLC40A1, CSNK1A1, AP2B1, SNX2, PSMG1, MYH14, GLIPR2, UGGT1, SMIM1, SEMA7A, AP2M1, RAB1B, TMED9, TKFC, ROCK1, FH, COPS6, DNAH1, SLC2A4, SGTA, GRK6, PDCD5, GAPDH, NCOR1, UBAC1, GPX1, CALM1, CHID1, ATP6V1A, CBR1, NPTN, STXBP3, PCED1B, BANF1, ISG15, GET3, THEM6, VPS13A, PDIA6, ARPC4, TMEM138, SNX22, PPP2R1A, USP14, COPS8, PSMA5, PRPSAP1, GPHN, PIN1, TM9SF2, ATL2, PTGES3, THG1L, ANKRD31, EHBP1L1, PTPRN2, PSMC4, MCTS1, PGRMC2, WDR81, ART4, MAPK1, PSMA4, FAS, PFN1, DDB1, TAOK3, LDHB, UBA5, KPNA6, CCT8, PRMT5, SMIM5, CYRIB, PIP4P1, ADD3, NECAP2, PDIA4, COPS5, HSP90AB1, PGM2L1, GCLC, PSMA3, RHD, USP7, H4C1, YARS1, GABARAPL2, STAM, PCBP1, RER1, LRRC57, SH3GLB2, ERMAP, ATP7B, UCHL3, PPP6R3, TMED10, PSMD11, CALCOCO1, AKR7A2, NAPA, NCSTN, PURA, RDH11, HBM, DCUN1D1, ICAM4, SLC12A7, APOA1, RAB3GAP2, ANKRD28, ACSL3, GMPR, MPST, STX7, ACTR1B, RAN, C5orf63, UROD, TXNL1, PCBD2, TMOD1, ESYT2, TMPPE, GLRX3, PSMB7, SURF4, PSMA2, PSME4, ARIH2, CD82, GMPPB, PFAS, TTN, YWHAH, CLTC, BCAM, LEPROTL1, RAB10, IER3IP1, UBL4A, CLIC1, LEPROT, UFM1, MBOAT2, ADK, ABCG2, OSBP2, PSME1, CA1, NSFL1C, PIEZO1, ADD2, PSMA7, LMAN2, DNM2, LPIN2, HSPA8, USP15, HBQ1, CIAO1, CCDC124, STIP1, STX4, ADSL, B2M, HAGH, ERGIC1, CNP, BAG2, REEP5, MYH10, VPS45, COPS7B, TMEM222, PTBP1, NRBP1, ARL6IP5, ENO1, PGLS, ERGIC3, SCAMP4, DIAPH1, PSMA6, PPP2R5D, OTUB1, STX6, CC2D1A, LASP1, PPM1A, CD58, HBZ, NACA, RAB6B, ACO1, PCMT1, GNB4, ERGIC2, TKT, GRHPR, LTA4H, EZR, GDI2, HSPB1, MTHFD1, C3, DDI2, BNIP1, ENDOD1, MMP9, XK, PRDX1, VTI1B, DSP, BLVRB, PRKACA, STOM, PYCR3, TMED1, PHKA2, SPTB, ANP32A, PRPSAP2, RAB2B, PTPA, DDX24, P4HB, XPO7, STRADB, CLTCL1, RAP1B, ALDOC, MAPRE1, CHORDC1, ATP11C, EIF2B2, RAB5B, USP5, SNCA, ADD1, MICALL2, HBB, GFUS, PIP5K1A, RAB18, CHMP1B, VCP, FN3K, AKAP19, ERLIN1, CKAP5, CDC42, CLTB, TXN, IPO5, DAAM1, TMEM109, ATP6V0D1, RAB1A, RAP1A, SLC19A1, CSNK2B, CAND1, UGP2, DNAJC13, FLNA, SOD1, DCTN2, CHMP4B, PAFAH1B3, DPP3, RANBP1, GUCD1, GNB2, SEPSECS, GSTO1, MVD, DCTN4, GNG2, GOLT1B, CYB5R3, NUCB2, MTAP, GNB1, APMAP, GUK1, CZIB, MARVELD2, C1orf198, CD47, RTCA, S100A6, DCTN1, COPS2, GNAQ, PREP, MPPED2, HNRNPF, EPB41, SERPINH1, IPO9, CMPK1, SYNE1, BLVRA, NCEH1, PNPO, GNG5, ARG1, TMED7, ACTBL2, HUWE1, PSMA1, ACTR2, VAT1, TSNAX, MARK3, SCAMP2, CCT2, CLDND1, ANKFY1, EPB41L2, PPP6C, TMT1A, PSMD4, PDE12, TMED4, SPTBN2, RHCE, KPNA4, PLD1, HSP90AA1, CAPN5, ATG3, SDF2L1, GYPC, PITHD1, ACP1, ERP29, AHCY, SIRT2, RIC8A, AQP1, SLC43A1, SELENOO, CAP1, FKBP2, RAB35, ADISSP, CD44, GLRX, BAG6, ABCC1, SKP1, PARK7, MYH9, VAPA, CUL2, TALDO1, RAD23A, RAB7A, TBCEL, TMC6, MAP4K4, TXNDC5, EIF4G1, ZW10, HYOU1, PSMC6, AQP3, EIF4E, DNAJA4, PSMD10, CA3, KCMF1, ATIC, RAB5A, FKBP4, STX2, ERBIN, SLC12A6, LTF, PDCD6, HBA1, GMPPA, HSPA1A, HMBS, GOLGA7, CAPNS1, RDX, ALAD, CCT7, RELL1, PSME2, TM9SF3, ATL3, SNAP23, COASY, NAP1L4, ACKR1, PSMD6, SLC66A2, ALDH9A1, PKLR, ATP1A1, CTPS2, FKBP3, SUGT1, EIF4A2, AMPD3, UCHL5, TMC8, BLMH, GDE1, ABCE1, CAPN1, ARL15, ATG7, PRKAR1B, COMT, ECPAS, SEC14L4, NBAS, CAB39, EPHX1, PNP, SCCPDH, ZC3HAV1, MSN, CANX, PML, EPPK1, ACAT2, KRAS, CLU, PRDX4, SLC16A1, ACSL4, DNPEP, TMEM63B, PRKACG, RAP2A, SLC2A1, DCXR, AK1, CD38, CAPZA2, SLC4A1, TMED5, WDR77, PSMD1, RTN4, PPA1, YOD1, IPO7, PLP2, ABCC5, EIF4A1, YWHAG, FBXO7, CCT5, ACSL6, DNAJB11, ATP2B1, NSF, PLSCR1, MTPN, CNRIP1, PSMD5, LCP1, TMEM50B, SRI, CCS, ABHD14B, WNK1, PLIN3, NUDCD2, ATP6V1G1, DNAJC5, SCFD1, SSB, WIPI2, PPP1R7, RAB21, TTLL12, RUVBL2, DLG1, YWHAB, BSG, GNAS, MBLAC2, DTYMK, CPNE3, PSMD13, IDE, HPRT1, PLSCR4, CORO7, PSMB1, ADPRS, INPP5D, LANCL2, TSC22D4, CAPZA1, PSMB5, MYL4, MYO18A, PSMD12, CHMP6, S100A8, HGH1, KDR, CSNK2A1, SCFD2, PPIB, PIN4, NIF3L1, SBDS, RAB5C, RANGAP1, LMAN1, CD99, TNPO1
Column: Table_2.xlsx-ST_2_910_human_Ghost-Unnamed_20
Caption: identification of 1438 proteins across all samples, of which 910 were human (65%) ( **Supplementary Table 2**)  Click here for additional data file

Genes (147): PPP6R3, SPTA1, AQP1, NSFL1C, TULP2, CNP, GYPA, TMEM237, TMX1, FLOT1, TMEM63B, CYBRD1, SLC43A2, STK11, SEC22B, CCNY, PNPLA6, PCDH1, APRT, SCAMP2, CCNYL1, USP15, HBB, CLNS1A, UBE2O, MPP1, PRDX2, PSMD2, SLC4A1, PHKA2, ANK1, ADD2, EIF2S2, MAP3K7, SLC2A1, DNAJC5, SLC29A1, PSEN1, MBOAT2, ADSL, CTTN, PGRMC2, CA1, SLC12A6, ERMAP, ABCA7, STX4, HSP90AA1, AP2M1, TPI1, SMIM1, VAMP3, JOSD1, TMBIM1, MARCHF8, GLIPR2, EPB41, ATP7A, GAPVD1, C2CD2L, ACLY, EPB42, SKIC2, KEL, REEP4, ASAP1, ABCC1, ZNF750, INPP5D, SVIP, HUWE1, HSPA4, PGRMC1, ADD1, SLC43A1, RAD23A, STX7, SACK1F, SLC16A1, SLC66A2, CFL1, TSC22D4, NRDC, BSG, EBAG9, DMTN, CD44, SPTB, RNH1, NEDD4L, CLTC, STOM, HACD3, PIEZO1, ADD3, ARHGAP17, LPIN2, WDR77, NRBP1, NAP1L4, TNS1, GAPDH, PGM2L1, EPS15L1, AKAP19, MYH10, C1orf198, ABCB6, USP47, CSNK1A1, PLD1, PRKAR2B, GYPC, BAG6, TBC1D10B, ARHGAP23, LIME1, PI4K2A, EFNB1, FBXL20, TMEM9, MAP4K4, RAB6A, ATP2B1, USP5, CD47, HBQ1, CA2, AK1, MICAL3, CALR, CANX, WNK1, PA2G4, SLC43A3, CSNK1G3, TMCC2, SLC14A1, ANKRD28, HBA1, MICALL2, GNG5, IGSF1, MFSD2B, MARK2, UBR4, RANBP1
Column: Table_3.xlsx-499_human_P_ghost-Unnamed_25
Caption: erythrocyte proteins in association with P. falciparum infection and/or abnormal HbS carriage (p-value<0.05) ( **Supplementary Table 3**)  Click here for additional data file

Paper: PMC8024585
